Source: Rummagene, which extracts columns of genes from supplementary tables. Genes are given as human symbols even where the study used another organism, and not in the table's order.

Genes (114): ABCA12 ABCC8 ACE ACTG2 ADAMTS10 ADAMTS17 ADAMTSL2 AGPAT2 AGRN ANOS1 AP3B1 ARL13B ASNS ATP6V0A2 B3GAT3 B3GLCT CAVIN1 CDAN1 CEP164 CFTR CHAT CHKB CHRND COL1A2 COL5A1 COL5A2 COL6A2 CPT2 CRLF1 CRTAP CYP11A1 CYP11B1 CYP17A1 CYP21A2 DNAAF1 DNAH11 DNAH5 DNAI1 DSP EMD EMG1 EPHB4 FBLN5 FGF8 G6PC3 GBE1 GPI GRIP1 HES7 HSD17B3 IER3IP1 INSR INVS IQCB1 ITGA6 ITGB4 KCNJ1 KCNJ2 KISS1R KLHL41 LIFR LMBR1 LMOD3 LTBP4 LZTFL1 MBTPS2 MLH1 MSH2 MSH6 MUSK NHEJ1 NR0B1 OCLN OSTM1 PIEZO1 PKD1 PKD2 PKLR POMK POR PPIB PRG4 PROK2 PROKR2 REN RPL11 RPL5 RPS10 RPS17 RPS26 SELENON SGCA SLC12A1 SLC26A3 SMN1 SOST SP110 SRD5A2 SUFU TBC1D20 TBX6 TCIRG1 TCTN1 TGIF1 TGM1 TMEM138 TMEM231 TNNI2 TNNT1 TNXB TPM3 TTC21B UBA1 ZNF423
Column: 41436_2018_298_MOESM1_ESM.docx-0-MYBPC1
Caption: the PAGE Study13 sequencing pipeline. For full information on sequencing and analysis see Supplementary **Methods**  Supplementary Information

Genes (16): ATIC BRCA2 COL18A1 CPT2 DNAH5 ERCC5 FKRP FOXP3 GJB3 ITGA8 KMT2D PIGN PIK3R2 RAPSN RIT1 TSPAN7
Column: 41436_2018_298_MOESM1_ESM.docx-1-Gene
Caption: the PAGE Study13 sequencing pipeline. For full information on sequencing and analysis see Supplementary **Methods**  Supplementary Information

Paper: PMC6752266
